Source: Rummagene, which extracts columns of genes from supplementary tables. Genes are given as human symbols even where the study used another organism, and not in the table's order.

Genes (5): PDE4D, DYM, TIAM1, MOB1A, NEO1
Column: nihpp-2024.09.11.24313439v1.nxml-Table_4-Gene

Genes (6): TOMM40, CBLC, DYM, BCAM, NECTIN2, BCL3
Column: media-4.pdf-1-NEO1

Genes (7): BCAM, APOC2, RELB, APOC1, TOMM40, NECTIN2, CBLC
Column: media-4.pdf-3-AC011481_3

Genes (6): ATAD3A, NBPF11, SETDB1, PPIAL4F, GOLPH3L, XK
Column: media-5.pdf-1-NA

Genes (8): SYT11, TCHH, SRARP, ARHGEF2, SPATA21, SPEN, XK, CLK2
Column: media-5.pdf-2-TCHH

Genes (9): SMIM10L2A, XK, OPTC, ARHGEF1, KDM5B, MYOCOS, FAM20B, DENND1B, DARS2
Column: media-5.pdf-3-SDHB

Genes (9): FANCD2, TSEN2, IRAK2, IQCB1, SEMA5B, KALRN, AFF3, XK, ITGB5
Column: media-5.pdf-14-2

Genes (10): KLHL6, STAG1, MAP3K13, PTGDR, MISO1, TBL1XR1, HACL1, EFCAB12, COLQ, XK
Column: media-5.pdf-15-RF00399

Genes (9): GAK, DGKQ, GPAT3, MOB1B, G3BP2, AFF1, DEFB131A, XK, PDE6B
Column: media-5.pdf-20-UBE2K

Genes (10): LRRC17, DOCK4, XK, AHCYL2, CUX1, MUC17, EFCAB10, CHLSN, CAPZA2, KLHDC10
Column: media-5.pdf-32-GNB2

Genes (6): CCL24, MLXIPL, XK, GTF2IRD1, CLIP2, BAZ1B
Column: media-5.pdf-36-NA

Genes (9): MROH1, ZFAT, XK, DLGAP2, HGH1, ASAP1, HSF1, TRIB1, PTGDR
Column: media-5.pdf-37-NA

Genes (8): OCA2, TRIM51G, CSTPP1, NUP98, TRIM48, CKAP5, XK, AGBL2
Column: media-5.pdf-47-PAUPAR

Genes (12): CTNND1, ZFTA, XK, FADS2, SLC3A2, AHNAK, GPR137, DEAF1, SCGB2A1, NRXN2, MARK2, KDM2A
Column: media-5.pdf-48-TRIM48

Genes (9): SIPA1L1, VRTN, PPP1R36, FBXO34, WDR89, XK, COQ6, WDHD1, SNX6
Column: media-5.pdf-58-EAPP

Genes (7): LUC7L, KIF22, XK, LCMT1, PARN, NDUFAB1, NPIPB3
Column: media-5.pdf-62-CACNA1H

Genes (12): SPIRE2, SLC43A2, ANKRD11, GSE1, CA5A, UBB, CDH13, CDH15, CRK, XK, TCF25, ABR
Column: media-5.pdf-65-1

Genes (10): XK, RAP1GAP, PROCA1, PLXDC1, FBXO47, FAM222B, LASP1, CWC25, OR1G1, SUZ12
Column: media-5.pdf-67-NA

Genes (9): DHX58, JUP, ZNF385C, KLHL10, HROB, TMUB2, NMT1, XK, ETV4
Column: media-5.pdf-68-NA

Genes (10): ABCA6, PITPNC1, KPNA2, HELZ, PECAM1, XK, SMARCD2, MED13, TLK2, EFCAB3
Column: media-5.pdf-70-INTS2

Genes (11): TP53, PIK3R6, ACOX1, TIMP2, XK, MRM3, NUP85, CDK3, P4HB, SLC39A11, NXN
Column: media-5.pdf-71-SLC2A4

Genes (5): GUCY2C, FLVCR2, TBXT, TSHZ1, GCA
Column: media-5.pdf-75-A; media-7.pdf-77-A

Genes (9): PAK4, GIPC3, SMIM24, ZFR2, ZNF568, ZNF565, LRFN1, ACP7, XK
Column: media-5.pdf-76-NA

Genes (7): EPB41L1, SAMHD1, EDEM2, MROH8, RNF24, XK, MAVS
Column: media-5.pdf-94-NA

Genes (8): MEI1, TEF, ZC3H7B, FAM227A, ARHGAP8, PHF21B, MICALL1, XK
Column: media-5.pdf-99-NA

Genes (7): RELB, NECTIN2, TOMM40, BCL3, BCAM, APOC1, CLPTM1
Column: media-6.pdf-4-APOC1

Paper: PMC11419201
